Source: Rummagene, which extracts columns of genes from supplementary tables. Genes are given as human symbols even where the study used another organism, and not in the table's order.

Genes (7): SNAI1 SNAI2 TWIST1 TWIST2 VIM ZEB1 ZEB2
Column: turkjmedsci-53-6-1678.nxml--Unnamed_0
Caption: mesenchymal markers tested (p < 0.001) in both the GSE39582 and TCGA COAD datasets (**Table 2**)  Linear correlation of CSRP1 expression with the expression of EMT markers(n = 566)SNAI1SNAI2ZEB1ZEB2TWIST1TWIST2VIM

Paper: PMC10760585
